Source: Rummagene, which extracts columns of genes from supplementary tables. Genes are given as human symbols even where the study used another organism, and not in the table's order.

Genes (147): NR1D2, ZNF408, TMOD4, EPHB3, RBIS, ZBTB33, TNK2, LTBP3, MAML3, CLK4, BRCA1, BCL11A, ARIH2, LHX9, ROR1, PPP1R37, GP5, CHD5, RLF, ZNF233, CASZ1, HOMEZ, TBP, LEO1, MAP3K10, NECTIN1, ARG1, SIRPB1, CBX8, NOTCH2, PRDM10, CREB3L2, WNK1, RCOR1, NUMBL, SAA1, MAP3K4, CDH2, CD207, CFAP99, ATM, MGA, PER1, CSF2, MEFV, BRSK2, MLXIPL, PTCH1, DAPK2, CD163, ELK3, RFX1, INSM1, PRDM9, ZBTB43, FEM1A, RIC1, FANCD2, ZNF304, TRIM62, CDC42BPA, NCOR2, NOTCH1, CLTCL1, SMARCA2, ZNF430, ATXN2, RARA, CBX1, FOXE1, ZNF76, NECTIN3, EPHB2, PTK7, NR1H2, MAP2K3, ZNF83, CHD6, DDI1, TOX, IL12RB1, CREB5, VSX2, SRGAP3, CLEC11A, GYPA, USP6, SIGLEC1, HOXD9, HSF4, DCP1A, SIN3B, NKX2-8, PRDM2, CDKN2A, C22orf31, SS18L1, MAST2, OSGIN1, TG, TGFBR2, DTX2, RLIM, ZNF672, ZNF516, ZNF384, CD36, ZNF234, BMP8A, CARD11, TTN, ZNF230, LILRB5, MESP2, VPS13B, MUC1, FOXA3, ITGAE, FAM20C, CIITA, ZNF16, MEOX2, MSH6, ZNF154, BMP2K, IRF5, TLR9, TMEM121, LIMA1, AKAP9, SIRPA, TP53, ZBTB11, ZNF169, ZNF544, WNK2, KLF1, ADCK5, ROS1, BCLAF1, CREB3L1, NACA, TRIOBP, ALPK2, CAMP, PDE4DIP, SOX21
Column: 41419_2018_736_MOESM7_ESM.xlsx-Sheet1-Unnamed_7
Caption: Additional Table S6

Genes (129): SRCAP, MAP3K4, LTBP1, E2F4, EP400, WNK1, KIR2DL1, AMBN, SIRPA, KLRC2, BUB1B, TMEM121, AGT, LNX1, NUMBL, HIC2, TRPM7, ZNF384, HRAS, LIMK2, MESP2, CD33, HEATR9, CSF3R, TAF6, SMARCA2, NIN, CASZ1, MAPK15, PRDM2, TAF1C, CD207, ZIC5, ASCL1, BCLAF1, KDR, PTCH1, TBP, MEF2A, CDC42BPG, BAZ2A, TET2, DCP1A, SAA1, NCOA3, KNL1, ZFP91, CLTCL1, FANCD2, CREB3L1, CDKN2A, EPHA2, PRKD1, LILRA2, CIITA, ZNF160, ZNF559, ADA2, FGF18, VEZF1, ZNF30, CNOT4, NCOR2, ZNF691, OXCT2, FOXE1, SYNE2, MRTFA, FGF6, TP53, EP300, LILRB2, TGFBR2, ZNF83, ENDOU, HSP90AA1, ZNF318, REST, POU5F1B, EGF, MAML3, PVR, ATXN2, DLX6, ICAM3, NKAPL, FBXW7, ZNF90, TRIM22, ATIC, ADCK5, LRP1, TAF1, CXCL16, GP1BA, ZBTB33, CAMK4, ZNF141, USP6, MAP2K3, ACVRL1, TTN, HOMEZ, RBIS, MEOX2, FGFR4, TFAP2D, POU6F2, ZNF408, NR1H2, STAT2, SIRPB1, AAK1, SLC3A2, KMT2E, RIPK1, SELPLG, FCGR3A, IL32, ALPK2, ZNF669, CREB3L2, BAZ2B, RIPK2, NOTCH2, ABCG2, ZFHX3, GYPA, LIFR
Column: 41419_2018_736_MOESM8_ESM.xlsx-Sheet1-Unnamed_7
Caption: Additional Table S7

Genes (103): RARG, SERTAD2, BMP6, MAML3, SRCAP, SMARCA2, DCP1A, NCOA3, CREB3L1, SAA1, SOX1, CD4, MAPKAPK5, CBX4, ABL1, POU4F2, ZKSCAN3, IL5RA, GYPA, DDI1, HOXD9, STIL, SEMA4C, PTCH1, KDR, ADCK5, BCLAF1, PRL, C5, NACA, CLTCL1, PCSK7, EMX2, TBP, RIPK2, KMT2E, NOTCH2, ZBTB33, MAP2K3, CD207, PIK3CA, NR1I3, PCK2, NOTCH1, ATN1, NFATC2, SIRPB1, RANBP17, GP1BA, F11R, IL32, FOXE1, TBX18, LIMK2, TONSL, KIR2DL1, RBIS, TP53, LMTK3, CD34, LPP, DTX2, KLRC2, SALL3, CAMKK2, TSHZ1, RUNX1, ZNF83, PDE4DIP, PRDM5, SLC3A2, MED15, SPECC1, TMEM121, EZH2, TNK2, JAK3, SLIT1, ZNF195, USP6, PRDM2, PTTG1IP, ZIC5, ZKSCAN4, AIMP1, ZFP62, WNK2, MAP3K4, KAT2A, NCOA6, SIRPA, FOXP2, PRDM10, FOXH1, ERBB2, NR1D2, ZSCAN20, ZNF708, SPI1, ESRRA, HRAS, AFF3, IRF3
Column: 41419_2018_736_MOESM10_ESM.xlsx-Sheet1-Unnamed_7
Caption: functional genes in cell lines and corresponding tumor tissues was shown in Additional Tables S5–**S9**  Additional Table S9

Genes (517): WHR1, SPEN, SP4, ELK4, NCR3, REST, NEUROG2, PROX2, CXCL11, TET2, COX6C, AIMP1, ZBTB48, BHLHE22, TAF5L, TP73, FBXW7, TNFRSF11A, PRKG2, SIK1, BST1, IL15, ATP1B3, GYPA, RNASE2, PROM1, TNFRSF10A, TSHZ1, PSKH2, ASH2L, CHCHD7, NKX1-1, LEFTY2, NRBP2, CCL4L2, CLK1, PRKCZ, HES2, MEOX2, CD151, PRDM15, BMP1, EYA1, MAPK4, MANF, TNFRSF10B, CHD5, LEF1, PHKG1, ZNF7, RARB, DEFB104A, PRDM14, IL6, NBN, POU6F2, EGFR, CXCL5, GRK4, PNOC, SOX18, DEFB1, TGIF1, PTK2B, HOOK3, NEUROD6, ZNF24, CXCL1, EPHB6, MAPK10, ESRRB, HMGB1, FGF2, HOXA7, ANGPTL7, PRDM5, SETD4, DR1, SDHB, LZTS1, NFE2L3, AFF1, KIR2DL1, DLX3, KLHL21, PCM1, ZNF12, MTOR, ZBTB17, IL5RA, HMX1, TAF1A, ST18, ZNF696, BLK, NEK9, FGFR1, GDF6, CAMP, ADCK5, BATF, EIF2AK1, TBCK, TNFRSF8, NPPB, TRIM15, ZNF516, PACS2, DYRK1A, PRKCI, TRIB1, HOXA1, GNRH1, RAX, GTF2E2, RPS6KA5, LDB2, AKT1, ERG, RIPK2, GYPB, TSSK3, ABT1, ZFHX4, TLR10, AHR, TP63, FGF17, RUNX1, LCK, NPPA, VRK1, CDH2, PRKCD, GATA4, BCL11B, PBK, NKX6-1, SCRT1, ZNF593, NFATC1, TAF4B, PLRG1, TNFSF10, DICER1, ZNF236, TWIST1, IL7, ZHX1, GRP, STC1, EPHB2, CCL4L1, EXT1, GSC, PRDM16, GSK3B, NFKB1, BMPR1B, DPF3, KLF10, DEFB103B, TCF4, MOS, ARGFX, NCKIPSD, RHOH, TNFRSF11B, PITX2, RPS6KL1, STK17A, GAK, PRAG1, PRDM8, CXCL2, HOXA10, ZHX2, ZNF16, SCGB3A1, CDK11A, NR3C2, JAM2, WRN, DEFA1, CAMK2B, ADNP2, BRF1, RPS6KA1, HSF2BP, EPHA6, MARK3, IL5, FGR, FGF5, OBSCN, HEY1, GABPA, CCR5, NKX3-1, EGR3, ZNF706, FOXD1, CARD11, IKZF1, SALL3, SS18, PGF, TCF19, ETS2, GTF2A1, MAPKAPK3, SLIT2, OSTN, ZNF148, CLUL1, RNF13, RUNX3, CCR2, SETBP1, NPY, LTN1, FAM3D, TXK, GATA6, PLAG1, HOXA11, FOXP1, FAM20C, ICOSLG, OLIG2, SMAD2, DSTYK, CD38, PKNOX1, FGF19, ETV1, TAF12, ENPEP, CCK, PF4, RHCE, CDC42BPB, CNBP, PDLIM5, SMARCAD1, KLF3, EVX1, CXCR4, PIK3R4, ZNF250, JMJD4, GSX2, TLR2, PDGFC, ZBTB40, BTC, PER3, ACVR2B, HSP90AA1, LYN, HOPX, AIRE, ZNF35, EYA3, HOXA5, CDC42BPA, KDR, CASZ1, TRPS1, PIAS2, SNW1, NRIP1, SMARCA5, TRIM26, ZNF395, ZNF141, MARK1, SMAD1, MBD2, MBD1, FEZF2, HLTF, BACH1, RYK, REG1A, IL10RB, PIK3CA, MYBL1, EPHA8, ROCK1, MSR1, HES1, LRRC14, BRPF1, CDKL2, SIRPB1, DEFA5, HUNK, SLURP1, RBPJ, MAP3K6, TGFB2, PDGFA, ZNF521, POU3F3, TSHZ3, RHD, CEBPD, IL2, ID3, IRF2, ZNF124, STK3, HR, TTLL5, PAX7, TGFB3, LTBP2, RIOK3, CCR8, RING1, CXCL6, HSF1, AKT3, NSD2, HTN3, MXD4, KIT, PMS2, KIR2DL3, BMP3, TXLNA, ARC, ZAR1, TG, RHOXF2B, EPHA5, LIN28A, PRKDC, TNFRSF1B, TLR9, HMGB2, SGK3, GOLGA5, VSX2, ALPK2, CORT, NCOA2, SLC33A2, SMAD7, RERE, NSD3, COPS5, HOXA9, TNFRSF4, CD226, MDM4, TRIP11, PRDM2, TOX, ATR, PENK, CXCL9, ITGB2, SPP1, MAFK, AREG, PURA, RNF4, PTK2, ZFPM2, SNAI2, CBX3, INSM1, ADCK1, TSHR, EPHA2, MSX1, CXCL3, OLIG1, E2F5, TBX20, IRX6, CRH, NRG1, NCALD, TCL1A, EGF, PCGF3, PINK1, MAP3K13, TCEA1, POU4F2, ALPK1, FGF20, STRADB, HOXA13, E2F2, ZNF701, TLR1, TFB2M, HOXA3, TNFRSF9, MAML3, HDAC1, KDSR, NKX6-3, HMBOX1, INHBA, BIRC3, NR0B2, CLOCK, RUNX1T1, FOXH1, CD207, GHRL, CD52, MUC1, OSR1, PDIK1L, NUDT6, FOS, UBR4, RCOR1, ABCG2, CXCL10, NEK1, FIP1L1, PPBP, ATOH1, KIR2DL4, AMBN, GMPS, TNFRSF10C, FH, CAMK2D, ZNF410, PHOX2B, SIM2, CCR1, TADA3, BCL2, TSC22D2, TAF2, UTS2, POU5F1B, POU5F1, HMGN2, PTTG1IP, UCN2, ELF2, MYC, HOXA2, HNF4G, TONSL, ZNF251, TMPRSS2, LTB, MIXL1, MALT1, CHGA, CXCL13, STK31, FOXL2, TFDP2, NKX2-6, TNFRSF10D, DEFA3, SMAD4, ZNF669, KALRN, RECQL4, RIPK4, TLR6, TFG, YY1, RBBP5, JAZF1, CAMK1G, CDK13, HAND2, CD96, PDGFRL, MAPK15, SLC45A3, RPL22, CREM, PHRF1, HRAS, CHIC2, PDGFRA, CEBPB, MYF6, BMP2K, HOXA4, TLR3, ZNF532, SOX17, CCL3L1, CREB5, ONECUT2, LEFTY1, TGFBR2, DCLK2, UNCX, IKBKB, GLI3, NKX3-2, HNRNPA2B1, ENO1, PTH, FAM3B, HOXA6, FOXN3, CCL3L3, SOX13, PPARGC1A
Column: 41419_2018_736_MOESM14_ESM.xlsx-Sheet2-Unnamed_4
Caption: Additional Table S13

Genes (334): HSF2, NCALD, POU5F1, SPIB, TAF2, ZBTB22, CD19, AFDN, RREB1, ZNF516, REV3L, POU5F1B, IKBKB, IFNA17, DPRX, SIGLEC5, CLEC4M, LILRB2, COPS5, RPL22, ZIM2, SNAI2, ZNF256, STK4, BMP1, BLK, LATS1, HOOK3, GYPB, STC1, IFNA8, TNFAIP3, TRIM27, MSC, GTF2E2, WHR1, MIA, SIRPB1, IFNK, LILRB4, EPHA7, ESR1, ZNF16, TFPT, IFNA10, ZNF17, LZTS1, GDF6, PLK1, HOXA13, ZNF304, EGR3, COX6C, CEP43, MAPK15, ZNF251, LYN, EPHA6, KLK2, FRK, LAS1L, SGK1, RPS6KA2, TSHZ3, PTK2B, IMPG1, SGK3, HEY1, INSM1, CGA, CD83, OXT, IFNA6, HMBOX1, MED23, HEY2, ZFPM2, AVP, CIITA, HES4, PRDM13, TONSL, CNOT3, BACH2, GATA6, KLF14, ZSCAN12, RECQL4, LAIR1, FGF17, FZD9, LRRC14, DTX2, MLN, AHR, MYB, MSR1, CITED2, DEFA5, IFNA5, CDKN2A, GATA4, IFNA1, CD226, ID4, KLF10, SLURP1, RBL1, RXRB, CHCHD7, PSKH2, MAP3K5, NSD3, CCL3L1, TNFRSF10B, IFNGR1, TFB1M, ART1, SETBP1, LDB2, PDGFRL, ARC, TRPS1, RUNX1T1, IL32, CNPY3, NRBP2, TOX, IFNB1, CCL3L3, TCF21, LTA, MAPK4, GOPC, BTF3, ZNF250, CD164, IRX2, H4C9, MBD1, VGF, RING1, FOXD1, MAP3K4, LHB, NKX6-3, ENPP3, ZNF263, PRAG1, PNOC, ZNF521, CEBPD, FCGR3A, BMP2, TRIB3, TG, TSHZ1, KIR2DL1, NT5E, BRD2, PHF3, BCL2, ZNF7, KLRC2, PBK, CXCL11, CEBPG, NCOA2, CHD5, NKX3-1, DEFB104A, ZNF576, ZFHX4, JARID2, NCOA6, ZBTB24, PURA, ADCK5, ZNF165, NRG1, ZNF132, NKX2-6, GTF2H2, LILRA4, TBX18, HSF1, HDAC2, TLR1, FGFR1, HOXA4, ARID1B, TCF19, DEFB103B, NKX2-5, CEBPB, GATA5, EXT1, SIM1, DEFA3, ABT1, TNFRSF10A, ZNF75A, DEFA1, TNFSF14, SOX12, TBXT, LILRA3, MAP3K7, OLIG3, IFNA7, TRIM28, USF2, TFAP2B, ZNF395, PSG1, ZNF175, RIPK2, IFNA16, TRIM10, CD109, CCN2, CREM, ZHX1, IFNA13, SCAND1, SCRT1, CLEC11A, CEACAM5, VSX1, BCLAF1, SRMS, BTN3A1, TTK, ATF6B, TEK, TRIB1, TBP, NKX2-2, NKX1-1, VRK3, SLC33A2, FOXH1, AURKC, ZKSCAN4, ZNF706, PTK6, LILRB5, FOXS1, PLAG1, NR2E1, ATOH1, BMP6, IFNA4, WRN, HSF4, PRKCG, SOX17, ST18, FYN, MYC, NBN, DEFB1, CCL4L1, CCR6, FHL5, IFNW1, HIVEP2, PRKDC, TNFRSF11B, EYA1, GNRH1, MSX1, ZFP28, ROS1, USE1, MLLT3, TRIM26, TULP4, PRDM1, KALRN, MZF1, MOS, PTK2, MYBL1, ASH2L, IFNA14, TAOK2, PCM1, ZHX2, CDK19, ITGAX, FGF20, ZNF416, ZNF649, STK3, CCL4L2, TNFRSF10D, SCGB3A1, HMX1, SOX18, E2F5, GTF3C1, PENK, EDN1, TCEA1, IL17A, BST2, LTB, ZNF473, ZNF696, PRDM14, EYA4, PROCR, ZNF134, MAFB, ZNF266, NCOA3, IGF2R, HR, ONECUT2, IFNA21, BHLHE22, CGB7, HNF4G, FOXO3, TNFRSF10C, CRH, TBPL1, POU3F2, PLAGL1, VIP, ZNF444, IFNA2, IL7
Column: 41419_2018_736_MOESM15_ESM.xlsx-Sheet2-Unnamed_4
Caption: information of important functional genes in each cell lines was shown in Additional Tables S10–**S14**  Additional Table S14

Genes (125): ACVRL1, SELPLG, CIITA, TMEM121, HOMEZ, ZFPM1, CNOT4, RIPK2, SUZ12, LNX1, HSP90AA1, TAF1C, PVR, ZIC5, TAF6, USP6, DCP1A, ZNF318, ENDOU, PRDM9, CLTCL1, IL32, SLC3A2, LILRA2, RREB1, CD33, MAPK15, ZNF559, EP300, CASZ1, MAP2K6, FANCD2, CSF3R, HEATR9, NSD1, NCOA1, RIPK1, REST, LIFR, HR, NOTCH2, ZNF90, LTBP1, TRIM22, TTN, FOXE1, POU5F1B, FCGR3A, SYNE2, KNL1, FGFR4, WNK1, TTBK2, TET2, SETD2, PGR, BCL11A, CD207, NIN, LILRB2, ALPK2, AGT, TP53, TFAP2D, MEF2A, POU6F2, AMBN, OXCT2, ESRRA, PRDM2, TBP, ATXN2, GP1BA, LRP1, SIRPA, ADA2, STAT2, FGF18, ZNF691, CXCL16, CDC42BPG, BUB1B, ZNF83, HIC2, ZNF160, ZFHX4, ZNF30, EGF, TGFBR2, CREB3L1, PTCH1, EP400, ATIC, MAML3, SAA1, EPHA2, MAP2K3, KDR, SIRPB1, KMT2E, NFE2L2, ADCK5, HRAS, NKAPL, ZNF141, ZFP91, BCLAF1, CAMK4, ZNF669, ZBTB33, IRF5, BAZ2A, LARP1, RBIS, ICAM3, TRPM7, NCOA3, CDKN2A, MRTFA, MAP3K4, SRCAP, LIMK2, SMARCA2, BAZ2B, FGF6
Column: 41419_2018_736_MOESM9_ESM.xlsx-Sheet1-Unnamed_7
Caption: Additional Table S8

Genes (117): UBR4, ZNF83, MYBBP1A, CREB3L1, FPGT-TNNI3K, MAP2K3, ESRRB, USP6, IRX6, SLC3A2, TGIF1, ESRRA, PER3, CD33, CASZ1, PPP1R37, ZNF334, EPHA10, PCSK7, RBIS, E2F5, MAP3K3, ZBTB33, IRF5, TBP, NOTCH1, MXI1, ZNF93, NR1H2, STK32C, SIRPA, FANCE, MED16, NR2C1, ERBB2, NIN, ANGPTL5, TTN, TGFB3, SELPLG, NGFR, DCLK2, DTX2, ADCK5, WNK2, CDKL1, WNK1, HOXD9, NFAT5, CDKN2A, NRG1, DYRK4, SAA1, ZFHX2, ZNF135, BCLAF1, MAML3, SPI1, TMEM121, ALK, KIR3DL2, IL3, IL1R2, FAM20C, SEMA6A, RIPK2, GYPA, IL17F, ESR1, PRDM2, MELTF, WRN, CDKL5, KLRC2, CD207, FANCD2, MEF2A, DCP1A, LIMK2, MNT, MAP4K2, FOXE1, PDE4DIP, NCOR2, TP53, ZNF195, TIMELESS, DDX10, KMT2E, MAP3K4, GOLGA5, CD93, ZNF280B, AFF3, EPHB6, NFE2L3, SIGLEC1, ZNF85, SIRPB1, NOTCH2, NEK11, SALL3, ASH1L, AIRE, ZNF155, PTCH1, CHD8, CLTCL1, HOXA4, ZNF169, TRIM24, TESK2, HOXD11, VEGFA, SIX5, OBSCN, EPCAM
Column: 41419_2018_736_MOESM6_ESM.xlsx-Sheet1-Unnamed_7
Caption: functional genes in cell lines and corresponding tumor tissues was shown in Additional Tables **S5**  Additional Table S5

Genes (396): PDGFRL, CCR4, MYO3A, IL2RA, CTNNB1, GABPA, DCP1A, IL10RB, THRB, UBP1, ZBTB47, MSRB2, ZNF25, MAML3, ABI1, H4C9, BMI1, OXSR1, ZNF33A, ALPK1, FEZF2, IFNA7, MLLT10, HMGB2, ABCG2, ULK4, TWIST1, NTRK3, SIGLEC1, EBF4, IFNW1, NEK1, LIFR, PTTG1IP, PF4, ZNF521, NUDT6, TRIP13, KDM4D, SEMA3F, SEMA5A, AFF1, CRIPTO, ELF2, SMARCA5, CCR1, IRX6, CLOCK, INSM1, RIOK3, PNOC, VEGFC, RAX, CCK, HCK, OLIG2, ZNF510, FGF5, IGF1R, IRX1, UCN2, NR6A1, FES, THBD, RBBP9, TNFRSF10A, ASH2L, ZEB1, SPP1, TNFRSF11A, SAP30, DEFB4A, MBD1, CXCL1, TNFRSF10B, PKNOX1, C5, IRF2, HR, CCR9, NFKB1, TRIB1, ZNF516, TWF2, ENPEP, NFIL3, IRAK2, DEFB103B, TCF4, NKX2-2, ADNP2, RAF1, IRAK4, PRKCQ, MELK, GYPB, ZNF32, SEMA3B, REST, GHRL, TRIO, HOOK3, LILRA3, IL21, NKX2-4, SMAD2, ASXL1, ICOSLG, ART1, CCR8, GDF5, FGF10, CREBZF, TADA3, POU5F1B, XPC, MAPK4, PICALM, GSX2, CD274, NR3C2, KIT, CDKN2A, TGFB1I1, ZNF37A, IRX2, TNFRSF10D, MLH1, SEMA3G, CXCL6, BMPR1B, HOPX, FOXA2, NEK10, FOXS1, CD226, ACVR2B, HUNK, CDKL2, SCAND1, MKX, ZNF197, MUSK, NR1D2, HOXA4, CHIC2, FAM3D, IFNA2, CAMK1D, PPBP, TET2, ZBTB35, NKX3-1, PITX2, PROK2, CXCL2, PDLIM5, PRDM9, DCLK2, TMPRSS2, CD93, UCN3, EPHA3, MAPKAPK3, ENDOU, FOXP1, KLF6, PPARG, IL5RA, FBXW7, FAM3B, RLN1, SMAD1, LEF1, CXCL13, NRL, SMARCC1, EGF, CAMK2D, UNCX, CEBPB, IFNA4, CCL28, TAF3, PTK2B, GTF2E2, PIAS2, PRKCD, MITF, NCOA6, MBD2, CMTM8, GREM1, ERMP1, CCR2, GNRH1, SALL3, PRKAA1, BTC, ARIH2, NKX6-3, POU1F1, BIRC3, ALPK2, SOX18, TMF1, GHRH, KDR, KNL1, TLR3, SIK1, ZNF248, FGF2, PAX1, CAMKV, DEFA5, SETD4, PRKG2, BRD2, OLIG1, SRC, NMB, BMP1, BTBD3, IL18, CCR5, RARB, CCR3, PDGFRA, EED, CNTRL, BHLHE40, CXCL12, IKBKB, PLRG1, MANF, CREM, ANGPTL5, BMP2, GATA3, INSL6, IL33, ZNF532, DEFB1, CDCP1, BCL2, EOMES, IL7R, IL9R, SATB1, NSD3, MRC1, ZNF692, BRPF1, ZMYND11, SEC23B, RHD, BMP2K, AHR, NKX2-6, MASTL, MST1R, JAK2, FGFR1, PBX3, GNRH2, ZNF395, PRDM15, MYLK2, AIMP1, NEUROG2, SMAD4, ZNF239, NR2F2, E2F1, CAMK1, SMAD7, PROCR, ZFR, EPHA5, IFNA8, AIRE, SETD2, EIF2AK4, PRDM5, BLK, OMD, IFNA5, ZNF35, NR2C2, PLK4, DBX2, AVP, CSPG5, RUNX1, CXCR6, TRIM28, NRP1, MAPK10, FOXD1, OPTN, TLR9, PRNP, ONECUT2, IL15, IFNA16, POU5F2, RFX3, CMTM6, TLR2, CXCL11, RNF24, GATA4, GYPA, TBCK, ETS2, AREG, HAND2, PGR, CDNF, SIM2, POU3F3, PRAG1, SRGAP3, MYC, PHF3, CXCL9, NEK4, FANCD2, FIP1L1, IFNA14, SNRK, NCKIPSD, ITGB1, CXCL3, ID1, ATOH1, SMARCAD1, KLF4, PRDM8, CMTM7, TAF4B, NFATC1, GATA6, OXT, TGIF2, HOXD12, KDSR, SETBP1, EPHA6, ZNF24, ZNF236, MAP3K8, IFNA21, EGR3, LZTS1, OGN, CXCL10, TSHZ1, CTSG, PAK6, PDGFC, MEIS2, POU4F2, ZNF33B, PXK, RNF113A, JAG1, FGF17, CHGB, BMP3, SUB1, DEFB104A, PF4V1, CAMP, NKX6-1, IRX4, RET, VDR, POU5F1, GDNF, TGFBR2, STC1, GRP, KALRN, VHL, PAK5, AMBN, CDH2, ITGB2, BUB1B, RBL1, RAP1GDS1, RIPK4, ERG, ZNF133
Column: 41419_2018_736_MOESM11_ESM.xlsx-Sheet2-Unnamed_4
Caption: information of important functional genes in each cell lines was shown in Additional Tables **S10**  Additional Table S10

Genes (334): SGK3, VGLL1, EXT1, CXCR4, ELF4, TBL1Y, NEUROD6, PENK, ZNF12, WHR1, IKZF1, LTB, CEBPD, DEFA3, TCEAL1, CITED1, ZNF7, FOXD1, POU6F2, ZNF324, IL5, SPN, ARX, NONO, KIR2DL4, SCRT1, DEFA1, EGFR, CLK1, IRAK1, TSSK4, P2RY8, ZFX, DTX2, TBX20, SOX17, TP63, ZNF134, CREBZF, MSN, CREB5, CDK16, MYF6, TNF, LILRA4, ZNF250, HOXA7, E2F5, TAF1, CCL3L1, HEY1, ADCK5, SCML1, ETV2, DMBX1, MSX1, NRBP2, TLR8, KDM5C, COPS5, NBN, AHR, BARHL2, NKRF, TRIB1, CGB8, SLC33A2, FOXP3, ZHX2, NR1H2, PRICKLE3, HSF1, MEOX2, TRIM26, BHLHE22, NCALD, NCOA6, TG, PDK3, INHBA, FGF16, TAF1C, CNOT3, MAPK10, SHOX, IFNA2, HOXA2, ZNF251, ZNF268, CCL3L3, ASXL1, DLX5, NPPB, MANF, ZNF696, STRADB, RLIM, DPRX, PNCK, CAMP, HOXA13, EVX1, RPS6KA6, STK3, EMX2, PRLH, VEGFD, WNK3, POU5F1B, BRD2, MAP3K15, KIR2DS4, TSSK2, TRIM28, SNAI2, LZTS1, NRK, PRKX, ZXDA, SMARCA1, AR, KIR2DL1, MAFK, ZNF711, PMS2, HOXD9, BMX, PLAG1, IL6, JAZF1, NDP, PITX2, KALRN, HOXA4, FEZF2, FAM20C, ZNF160, OVOL3, HOXA9, POU3F3, NKX3-2, TWIST1, RNF141, MORF4L2, PTH, ZFHX4, ZIC3, IFNW1, ZNF444, CD99, RIPK2, TBX22, LAG3, NR0B1, TCF19, STK17A, IL13RA2, CSF2RA, ZXDB, FOXO4, LILRB4, PSKH2, ETV1, SSX3, HNF4G, KLF8, BCL11B, TONSL, ZFY, BMP4, CASK, L1CAM, HMX2, TSC22D2, KEL, ZNF135, ZNF165, NPY, TRIM27, HOXA3, TSC22D3, MYC, STK26, CBX3, SCGB3A1, PRDM14, NEUROG3, ZNF83, HOXA11, TSPAN7, H4C9, CMTM5, PTK2, LAS1L, TBX5, KDM6A, RASSF7, CDX4, TNFRSF11B, MTCP1, GLI3, HOXD13, ZNF423, ST18, CRLF2, EIF2AK1, SIGLEC6, TAF2, ZNF16, ZNF157, FGF13, MOS, KLF10, CD207, HOXA10, EPHA6, IRX2, MAPK15, INHA, LAMP2, TCEA1, AGRP, NFE2L3, CREM, OSR1, AFF2, RHOXF1, COX6C, PRKDC, NPFF, ZNF706, ZNF593, SOX18, CEBPB, CD40LG, RNF13, IL13RA1, ZNF41, PAK3, TFE3, EYA1, CDKL5, NKX6-3, CCL4L2, MYBL1, TGFB1I1, HNRNPA2B1, CD37, BIRC3, PDGFA, FOXH1, LRRC14, ARC, HSFY1, SP4, SSX4, MIA, ZFPM2, MID1, RUNX1T1, PHKG1, NCOA2, TBX3, NUFIP2, DEFB103B, ZNF416, ZBTB33, ZNF182, GATA1, HOXA1, PTK6, ZHX1, ATF6B, CCN2, INSM1, HOXA5, SLURP1, BTK, ZNF701, APLN, SEPTIN6, RECQL4, SCML2, OLIG2, STK31, MECP2, CHCHD7, RHOXF2B, SIX3, MED14, MSC, ZMYM3, ZNF185, GPC3, POU5F1, IRX6, IL3RA, SSX1, HSFX1, CRH, KIR3DL1, GUCY2F, TOX, ATRX, KIR2DL3, GYPC, PIM2, TCEAL9, NKX2-8, HOXC10, IRF3, CAMK2B, EGR4, IL7, CHEK1, CEBPE, LYN, ISX, FHL1, CXCL1, ABT1, ZNF81, CCL4L1, CARD11, SRPK3, SCAND1, GDF3, TFPT, ESX1, AKAP17A, CDK13, TRPS1, RPS6KA3, UNCX
Column: 41419_2018_736_MOESM13_ESM.xlsx-Sheet2-Unnamed_4
Caption: Additional Table S12

Genes (737): CD300A, MXD4, SPEG, TAOK2, BHLHE22, PSMC5, SOX3, KLF1, IL17B, PER2, JARID2, TNFRSF10A, NSD2, ZNF639, ZNF250, RNF24, CCL16, SEBOX, ZNF133, FYN, NFKBIB, GNAS, LYN, ITGAD, ID3, MAP2K2, ZNF135, PAK2, LAMP3, TPM4, BRPF3, WNK4, TAF2, GRK1, POU5F2, ZNF175, FOXO1, TGIF2LY, TNFSF9, CDX1, CSHL1, SCAND1, CD22, LDOC1, NCALD, STAT3, SOX17, PVR, MAPK13, SMARCA1, HOXD3, PRKACA, FEZF2, XPC, CDKL5, CHD6, HOXB2, NKX2-6, RNASE2, NCOR2, PTK2, LIMK2, ADCK5, TGFB1, MYBL1, SAFB, MYC, AMELX, GBX2, ZNF334, OXT, SRCAP, ZSCAN22, TRIOBP, NR1D1, CD70, RIPK1, TCF21, SRY, CEBPD, PTK2B, TNIK, PDGFRB, DLX1, ZNF432, PDK3, PLAG1, ZNF581, OSM, JAK3, UCN2, MXD3, TADA3, BSG, TONSL, PPARD, LZTS1, NRK, MLN, PSPN, RNF4, PROX2, DACH1, ZNF552, PAX1, RIPK3, SCRT1, HMGB2, ZNF263, FUT3, ZNF395, DUXA, TRIM27, STC2, SEMA3G, PAK3, BTK, HOXD12, IL32, ZNF324, ACE, ISX, PHKG2, PACS2, ZNF444, TFAP2A, SALL4, BMP15, SAP30BP, CCL2, LAMP2, CDK3, ZNF706, ZFY, RPS6KA6, LITAF, LIF, PRNP, H4C9, MAP3K14, CCR1, VSX1, ZNF154, TRIM15, ZNF264, MORF4L2, MED16, CHGB, ZHX2, ATOH1, MID1, SRA1, LTBP4, TCL1A, ETV7, TNFSF14, FLT3, CAMK2A, BMX, FGF9, THRA, ZXDA, PPY, MAFF, PDX1, BTBD3, FLT1, TNFRSF11B, RLIM, LTB, HOXB5, CCL3L3, MLLT1, RXRB, TNFSF11, CMTM5, SCML2, TMEM121B, NFIC, FHL2, ZNF81, ZNF613, ERF, NCOA2, KL, IL5, GTF2F2, CD79A, SIGLEC9, NKX3-2, PTK6, CCL4, OSGIN1, ETV5, FHL1, SPDEF, ZFP28, LASP1, STK16, ZIC5, VEGFD, NRBP2, NKRF, CSNK1G2, GMPS, ZNF83, AFF2, PKMYT1, RAX, TFEB, MLF1, ZIC1, ATR, CXCR6, CIC, GNRH1, CD14, SOX8, TGFB3, GTF3A, BCAM, NR4A2, MICALL1, TYMP, NR0B1, GGT1, CCL1, TG, LTBP2, SGK3, CSH2, CXCL14, GTF2F1, ESX1, ITGB4, CCL3L1, UHRF1, ZNF213, TNFAIP3, SEMA6B, MED14, BRD1, ART1, PRKCI, FOS, IL13, IL13RA1, KSR1, IL37, DEFB4A, SST, DCLK1, CCR2, AURKA, ZNF711, IL3, FOXI1, PRKDC, ZNF219, CHCHD7, BCKDK, NF2, ZNF142, EBI3, MST1R, GALP, GDF15, RNF213, SIRPG, CIITA, FGF10, TRMT1, CSNK2A1, JUNB, USE1, IER2, TCF7, SSX5, BRPF1, CDK8, IFNA2, PRKCG, CAMP, ZNF80, IL17D, IGF2R, FAM3D, ZFPM2, NFIX, POU3F3, TBC1D10B, FEV, PIK3CA, ADNP2, BCL3, KLF16, CCL4L2, MTCP1, ZNF256, PLAUR, ETV4, MIF, INSM1, FGF13, HAMP, PRKCD, COX6C, NPFF, POU5F1, MTA1, GSX1, TSC22D1, ZFHX2, DYRK1B, MAFB, TNFRSF13C, ONECUT3, SEMA3B, SOX18, AGRP, MAPK12, FOXL2, THBD, RUNX1T1, MKNK2, GPHB5, PAK4, RPS6KA2, RBL1, STK26, INHA, MME, FSTL3, CXCR1, CD33, EYA1, NR2F6, TP63, FLT4, SEC23B, GDF6, HOXB6, PAK5, PLK1, CREM, MATK, ZXDB, IL36RN, LILRB1, PATZ1, CGB1, CNPY3, TRIM28, ITGAX, FEM1A, NEK3, CCR4, SUPT4H1, POU5F1B, IFNW1, GTPBP1, KLF8, HLTF, PF4V1, MED15, IFNA21, TRIP10, MSX2, CBX2, MSI2, ZNF160, COPS5, OVOL3, CSF2, E2F5, CD19, CD83, ZNF8, BMP1, BMP2, CDK11A, DDX5, RETNLB, TLX3, ZNF646, E2F4, LZTR1, IRF9, GUCY2F, ZNF544, LATS2, ZNF134, TFAP2C, TCF19, NKX2-4, ULK1, DEFA1, MED26, ZBTB47, CEACAM3, AURKC, ZBTB7A, KIR3DL1, GH1, TGFB1I1, TSSK4, STK25, PTK7, TSC2, MAPK3, GLI2, KDM6A, ELF1, NR2E1, VEGFC, ZIM2, NKX2-2, TLR1, CRH, PDK2, MAFG, TRPS1, TBXT, HOXD9, RPS6KL1, ZNF319, ANGPTL5, CCL14, SIN3B, GPI, HR, ZNF274, SIAH2, FGF12, CDX4, ZBTB20, TEF, SRF, RAX2, GP1BB, PENK, MAP3K15, HOXD4, MLX, ATG4B, STAT5A, TSHZ2, ZNF251, EXT1, FGF18, ZBTB38, RBBP9, KLF10, NCOA3, PROP1, SNAI2, GLIS2, IL1RN, SEPTIN5, LPP, CD300C, CDX2, ATF6B, AKT2, CCR7, ZNF630, RFX2, TOP1, GH2, MECOM, TSSK1B, CSNK1A1L, ATF4, AMH, NGFR, SBK2, TLR9, NFKBIE, ZNF16, GTF3C1, HSF1, WNK3, HAND2, TAF7, HOXB9, TBX4, RFX1, PSKH2, SAP18, TBL1Y, ZKSCAN4, ZNF41, CD74, AR, NFATC1, NFATC4, ZNF629, ZNF696, HMG20B, ZIC3, KAT2A, CBX7, ZNF605, NBN, SSX3, ZNF132, HMGB1, MZF1, CASK, PHF11, TRIM13, CBLC, SSX2, RAP1GDS1, MAPKAPK3, PNOC, CD177, TSSK2, RFX3, RECQL4, ZHX1, NFKBIA, NECTIN3, SOX2, MLLT6, NEK5, ATRX, HOXB1, TSPAN7, ZNF460, ZNF182, SHOX2, ZFX, CRIP1, PNCK, ELL, NFE2L1, ZMYM5, MIA, BCL11B, CXCR4, MAP3K13, MAPK11, TNFSF13B, CCL18, RNF13, ZNF831, CEBPE, TFRC, COL1A1, FOXH1, BCR, NDP, HSP90AB1, ATP1B3, GPC3, NRTN, HOXB3, HES1, ASXL1, PRDM14, ZNF337, CCL4L1, PCGF3, CAMKV, TOX, ZNF304, FGFR1, PRR7, SRGAP3, SUPT6H, ZNF211, NEK8, PCGF2, IL9R, BRCA2, ZBTB22, AVP, SMAD9, FOXN1, ST18, HIC2, LCP1, RIPK2, PIM2, FANCE, STK4, PHOX2B, ZNF17, SAMD4B, GRK6, CHGA, TBX22, ZMYM2, FUS, TSC22D2, LHFPL6, ZNF516, ZFHX4, CD79B, SSX4, IL13RA2, TFAP4, FGF14, TCEAL1, KIR2DS4, LYL1, CCR5, PGF, VGLL1, TSHZ1, POU4F3, PASK, PDPK1, TFDP2, ITGA3, MAP3K10, EVX2, ARAF, IL2RB, HSFY1, ZNF668, TCF3, GATA1, ZNF28, DPRX, SEPTIN9, GRK7, CAMK1, NUMBL, HMX1, SCML1, BRD4, ZBTB32, RARA, NCOA6, UBTF, EGR1, WHR1, GAST, RB1, PBX2, FGF22, MAST3, SLC4A1, CCR6, RHOXF1, EPHA6, BST2, RHOXF2B, PECAM1, MED7, PSG1, ZNF331, TWF2, KIR2DL4, GAK, HOXA6, FOXL1, SSX1, NCKIPSD, GSK3A, PDCD1, TSHZ3, MAPK15, KLRC2, CCL3, MSC, CEBPB, STK3, TULP1, CSF2RB, DEFB1, IL17RA, GRN, ZNF416, HAND1, STK11, AZU1, PTH, SUPT5H, CANT1, C3, PLK2, ZNF214, ZNF7, IRF1, ZFP64, FGF17, TNFSF10, GHRL, TEAD3, TAF1, HEY1, NRL, LILRB4, CDK16, LILRB3, CCR9, TCF20, ADNP, ARC, HOXB13, OSTN, ARID3A, ZAR1, CCL13, E4F1, SH3GL1, EGLN2, MOS, ZNF415, IL27, TCEA1, EP400, SOX21, LSR, HDAC4, ZHX3, LILRA5, ZNF157, RPS6KA3, GMFG, ELK1, FOXS1, HNF4G, ZNF576, CBX6, DAPK3, ABT1, USF2, CORO1A, KALRN, FGFR4, IL4R, IL7, IRF2
Column: 41419_2018_736_MOESM12_ESM.xlsx-Sheet2-Unnamed_4
Caption: Additional Table S11

Paper: PMC5992159
